Gene lists read by software from the paper's tables and supplementary files (Rummagene). Names were converted to human gene symbols, whatever the organism studied; row order is not kept.

Genes (585): AASDH ABCB1 ABHD14B ABLIM1 ACAD9 ACBD7 ACSL3 ACSS3 ACY1 ACYP2 ADAMTS7 ADARB1 ADARB2 ADCY9 ADHFE1 AGAP3 AGPAT1 AHI1 AIF1 AKAP8L AKR1E2 ALOX5 AMD1 AMT AMZ1 ANK3 ANKK1 ANKMY1 ANKRD11 ANO7 ANO8 ANXA11 ANXA4 APBB2 APC2 APOC1 APOE APRT ARHGAP10 ARHGAP44 ARHGEF1 ARHGEF10 ARHGEF11 ARID4B ARLN ARMC6 ARMH3 ASPH ATG2A ATP11B ATP13A2 ATP1A3 ATP5MJ ATP6V1B1 ATR ATXN1 AVPR1A BABAM2 BANP BBS5 BCAS3 BCDIN3D BLOC1S5 BMI1 BOLA3 C1orf87 C2CD4A CACNA2D4 CADM2 CALM1 CALR CAPN10 CARNS1 CASZ1 CATSPERE CBFA2T2 CBFB CCDC126 CCDC144A CCDC178 CCDC87 CCDC88B CCDC91 CCL15 CCT3 CDC73 CDH12 CDH23 CDH26 CDK15 CDK5R1 CDYL CELF2 CELF4 CELSR1 CENPF CFAP299 CFAP45 CFAP69 CHN2 CHST11 CLDN18 CLDN23 CNMD CNOT11 CNTNAP4 COL18A1 COL21A1 COL4A6 COL5A1 COPA COX20 CPA5 CRADD CREB1 CREB3L2 CRH CRMP1 CSMD3 CSNK1G3 CSNK2A1 CSTF2 CTBP2 CTIF CTSH CTTNBP2 CUEDC1 CYB561D1 CYSRT1 DAXX DCLK2 DDO DEFA4 DENND1A DENND3 DFFA DIAPH3 DIP2B DISP1 DLC1 DMPK DNAH12 DNAJC9 DOCK2 DOCK4 DOK7 DTX2 DYRK2 EDDM3A EFCAB12 EFNB2 EGFLAM EHD1 EHD4 ELAPOR2 EMP3 ENDOV EP400 EPHB1 EPHB2 ERAP2 ERC1 ESR1 ESRP2 ESYT1 EVI2A FAM133B FAM149B1 FAM167B FAM47B FAM53A FANCB FASTK FBN1 FBRSL1 FBXO34 FCRLA FGF11 FGGY FHIT FICD FLNA FLOT1 FMNL2 FOXA2 FOXO3 FOXP1 FSD1 FSHR GABBR1 GALK2 GALNT9 GATA4 GATAD2A GDF10 GDF6 GDI2 GFRA2 GIMAP7 GINS1 GLIPR2 GMPPA GNB1L GPATCH2L GPI GPR156 GPR158 GPR50 GPR62 GPS1 GREM2 GRIK4 GRK5 GRXCR1 GTF2IRD1 H2AC17 HABP4 HAUS1 HCN4 HDAC4 HDAC9 HELQ HERC1 HIBADH HLA-DRA HOXA11 HOXC4 HSPB6 ICA1 IKBKB IL17RC INO80D INPP5A INPP5B INPP5J IQCE ISG15 ITGA11 ITGA2B ITGA8 ITGBL1 IVNS1ABP JADE2 JADE3 JAZF1 KBTBD11 KCNA2 KCNJ3 KCNMA1 KCTD1 KCTD16 KDM1B KDM2A KIAA0040 KIAA0753 KIAA2012 KIF1B KLB KLF9 KLHDC7A KLRG1 KRABD5 KRT6A KRT7 KRTAP4-8 KSR1 L3MBTL4 LDLRAD4 LGALS9 LIFR LILRB2 LMBR1L LMNTD1 LMO7 LMOD2 LPCAT1 LPIN1 LRMDA LRP1B LRRC27 LRRK1 LTN1 LY6G5C LYLDT1 LYSMD4 MAD1L1 MAN1C1 MANEAL MAP3K12 MAP3K9 MARK2 MAST4 MBTPS2 MED22 MED4 MED8 MEGF10 MEGF11 MEI1 METTL22 METTL6 MEX3A MFAP5 MGAT3 MGRN1 MINDY4 MINK1 MITF MLLT3 MMP20 MORC2 MPHOSPH8 MTCL1 MTFR1 MTMR12 MTMR3 MUTYH MVB12B MX2 MYBBP1A MYBPH MYH4 MYO10 MYO18B MYO1C NBAS NBR1 NCALD NCOA1 NDUFB10 NDUFV2 NFATC2 NFATC3 NFIC NHP2 NID2 NME8 NOS1AP NOVA1 NPFFR1 NPHP4 NR0B2 NRG3 NUBP1 NUDT16 NUDT22 NXN NXPE1 OBSCN ODF1 OGDHL OLFML2A OPCML OR1M1 OTUD1 PABPN1 PACSIN2 PAPLN PAPPA PAPPA2 PAX7 PBX3 PCCA PCDH10 PCDH7 PCNX4 PDE10A PDE4B PDE4D PDE6B PDK3 PDLIM3 PELI2 PEMT PFDN6 PHC3 PIGK PIK3R3 PJA2 PKP4 PLA2G4D PLEKHA7 PLEKHG1 PLEKHG5 PLEKHO1 PNMA5 POLN PPP1R3A PPP4R3B PPP6R2 PPY PRCD PRDM16 PRDX1 PREX1 PRKCH PRKG1 PRMT1 PRMT8 PSMB6 PSMD13 PTGER3 PTOV1 PTPRN2 PUM1 PXN QSER1 QTGAL RAB11FIP4 RAB3GAP2 RAD18 RAD51C RADIL RANBP3 RANBP6 RAPGEF5 RASGEF1A RASSF5 RBBP7 RBBP8NL RBM33 RCC2 RELT RET RFX3 RFXAP RGL2 RGMA RGS6 RHBG RHOH RHOV RIBC1 RIPOR1 RLBP1 RMND5B RNASET2 RNF113B RNF114 RNF115 RNF125 RNF19A RNF34 RO60 ROBO2 ROBO4 ROR1 RPL23A RPS6KA1 RTN4RL1 RYR1 SACK1B SBNO2 SCAF1 SCYL1 SDK2 SEC14L1 SEMA5B SENP1 SEPHS1 SF3B2 SGK2 SGPP1 SH2D5 SHANK2 SHISA4 SINHCAF SIPA1L3 SKP1 SLC22A13 SLC23A3 SLC2A14 SLC2A8 SLC35F1 SLC38A1 SLC39A14 SLC43A3 SLC6A19 SLC75A1 SLX4IP SMC4 SNED1 SNRPA SNX10 SNX25 SOX14 SPAG1 SPAG11B SPMAP2L SPOCK3 SPSB4 SPTB SRF SSBP3 ST13 STAP2 STARD5 STARD8 STRN4 STX8 SUFU SYNPO2 SYNPR TAF8 TANC2 TBC1D4 TBX10 TBX18 TCIM TENM2 TENT2 TF THRA THRB TIA1 TIFA TJP3 TKFC TLCD3A TLL2 TMC7 TMC8 TMCC2 TMEM67 TMIE TNFAIP3 TNIK TNPO3 TNXB TOM1L1 TOM1L2 TPM4 TRADD TRAPPC10 TRAPPC9 TRIM27 TRIM29 TRIM37 TRIM63 TRMT9B TSHZ2 TTC39B TUBGCP4 TUT7 TXLNA TXNDC11 UBAP1 UBR5 UPRT UQCRFS1 USP31 UST VAT1 VDR VPS13B VPS28 VPS35L VPS52 VPS54 WDFY4 WDR37 WDR83 WDR86 WDR97 WEE2 WIPF1 WIPF3 WIPI2 WNT7B WSCD2 WWC3 XRCC4 ZFP41 ZHX2 ZNF165 ZNF354B ZNF41 ZNF429 ZNF469 ZNF717 ZNF74 ZNG1A ZNRF2 ZSWIM4 ZSWIM5
Column: ALZ-20-6722-s002.xlsx-Sup_T8-Unnamed_8

Genes (607): A2M AARS1 ABCG1 ABL2 ACOX3 ADAMTS17 ADAMTS7 ADAP1 ADCY3 ADCY8 ADGRG1 ADGRL3 ADISSP AFF1 AGPAT1 AGR3 AGT AKAP4 AKAP6 ALDH7A1 ALKBH6 ALOX15B ALS2 AMOTL1 ANKMY1 ANKRD17 ANO1 AP2A2 APC2 ARHGAP12 ARHGEF26 ARID1B ASAH2B ASB15 ASIC2 ATP11B ATP6V0D1 ATP6V1A ATP6V1C2 ATRNL1 ATXN7 B3GNT4 BANF2 BCAN BEND3 BID BIN1 BKGD BLVRA BNC2 BPI BTBD8 BTBD9 BZW2 C12orf57 C1QTNF7 C3 C3orf38 CACNG8 CADM1 CAMK1G CANT1 CANX CARD10 CARD11 CARS2 CASKIN1 CASZ1 CATSPER4 CATSPERD CBS CCDC148 CCK CCNY CD44 CD86 CDC123 CDC14A CDCA7 CDH3 CDH4 CDIP1 CEP170 CFAP20 CFL1 CFL2 CHCHD7 CHRNB3 CHST15 CIMAP1A CIMIP6 CKM CLCN7 CLDN1 CLDN11 CLIP4 CLK1 CLK3 CLMB CLN8 CLTCL1 CLYBL CMTR1 CNST CNTN5 COG5 COL16A1 COL5A1 COPB1 COQ10A COQ4 COXFA4L2 CPNE6 CPSF3 CRHR2 CRTAM CRTC1 CRY1 CRYGD CTBP2 CTDP1 CTDSPL CTNNA1 CTPS2 CTTNBP2 CUX1 CXCR4 CYB5D1 CYP26A1 DAAM2 DAB2IP DAXX DCP1A DEDD DENND2C DGKQ DHX37 DIAPH1 DMRT1 DNAAF5 DNAH14 DNAJC8 DNHD1 DOLPP1 DTX2 DUOX1 DUSP12 DYNC1H1 DYNC1I2 DYNC1LI2 EBF1 EDA EDNRA EEFSEC EHD4 ELMOD1 EML2 ENOX1 EPB41L3 EPHA10 EPHB2 EPHX4 EPS15 ERC2 ERGIC1 ETFBKMT EVA1A EXOC6 EYA2 F10 FAM107B FAM222B FAP FARSB FAT3 FBLIM1 FBN3 FBXL19 FBXO5 FBXO7 FEZ1 FGF1 FGF14 FHIP2A FKBP4 FN3KRP FNDC3B FOCAD FOXC2 FOXK1 FOXN1 FRRS1 FSHR GAB2 GABRA1 GAK GAL GAL3ST2 GALNT10 GALNT9 GBA2 GCNT2 GCSAML GDI2 GET1 GGT1 GHITM GIGYF2 GIN1 GJD4 GLS GNB1 GPC2 GPHN GPM6A GPR15 GPR156 GPRC5B GPSM2 GRHL2 GRIN1 GRM8 GRXCR1 GXYLT2 H3C11 HACD3 HDAC4 HDAC7 HDHD2 HERC5 HIF3A HS3ST3A1 HS6ST2 HSF1 HYOU1 ICOSLG IFT38 IFT74 IGF1R IGHMBP2 IGSF21 IGSF3 IL23R INO80D INPP5B INPP5E INS-IGF2 IP6K2 IPO5 IQCJ-SCHIP1 ITPR1 JAM3 JPH3 KANTR KCNAB1 KCNIP1 KCNJ2 KCNQ1 KCTD5 KIFC3 KLC1 KLHDC2 KMT2E KRAS KRT8 KRTAP3-1 KXD1 LAPTM4A LARGE1 LARP4 LCE2A LDB2 LDLRAP1 LEMD2 LGR5 LHFPL7 LILRA2 LMO3 LMOD1 LONRF2 LPCAT3 LPP LRGUK LRP5 LRRC17 LRRC28 LRRFIP1 LSR MAD1L1 MALL MAN2B1 MANBA MANEAL MAPK8IP3 MAPKAP1 MARK1 MAX MCF2L2 MCM9 MEF2C MICOS10 MMP17 MORC2 MSRA MSRB2 MSTO1 MT1E MUC20 MUTYH MVB12B MYH9 MYO10 MYO1C MYO5B MYO5C MYO7A MYOCD MYOF MYT1L NABP1 NAPG NAXD NBR1 NCKAP1 NCOA2 NCOR2 NDRG2 NDUFS7 NEMP1 NFATC2IP NKPD1 NLGN1 NMT1 NMU NOS1AP NOS3 NOVA2 NPAP1 NSD1 NTRK1 NUCKS1 NXN OAS2 OAZ2 OCIAD1 OCM2 OR4B1 OR6A2 ORAI2 OSBPL5 OTX1 PACS1 PALS1 PARD6G PARP4 PATZ1 PAX2 PCBP3 PCNX2 PCSK4 PCYT1B PDE6B PDGFRA PDLIM5 PDYN PDZD2 PEX26 PEX6 PGM1 PGRMC2 PHF2 PHF20 PHF21B PHYH PIEZO1 PIP4K2C PKN1 PKNOX2 PKP3 PLD3 PLEC PLEKHG2 PLEKHM3 PLEKHO1 PLPP3 POLR1B POLR1H POLR2E POU6F2 PPFIA4 PPIL3 PPM1H PPM1M PPP1CC PPP1R18 PPP2R3C PRDM13 PRDM15 PRDM16 PRDM6 PRKAG2 PRKCA PRKCH PRKCZ PRR3 PRRT3 PRTFDC1 PSMG4 PSTPIP2 PTGR2 PTGR3 PTK7 PTP4A1 PTPRS QSER1 QTGAL RAB15 RABGGTA RAD51B RALGAPA2 RARG RASA3 RASGEF1A RASSF4 RASSF5 RBBP8NL RBIS RBMS2 RD3L RENBP REPIN1 RFC2 RFX7 RGMA RGS6 RHOBTB2 RING1 RMND5B RNF135 RNF213 RNF220 RPL38 RPS6KA5 RPTOR RPUSD3 RSL24D1 RSRC1 RYR1 SALL4 SAV1 SCARA5 SCARB1 SCG5 SCGB3A1 SCMH1 SCN5A SCN8A SCYL1 SDC1 SDK1 SEC11A SELENOT SGCG SH3GL2 SH3GLB1 SH3PXD2A SHBG SHC3 SHLD1 SIPA1 SKIC2 SKOR1 SKP2 SLC12A5 SLC16A9 SLC25A47 SLC38A5 SLC38A8 SLC43A3 SLIRP SMARCA2 SMC2 SMTN SND1 SNX21 SNX27 SOAT2 SOD3 SORCS2 SPG7 SPIDR SPRYD3 SRF ST14 ST8SIA4 STAT6 STRA6 SULT1A1 SUSD3 SYNPO2 TACC2 TAF6 TAF9B TBC1D1 TBC1D14 TBC1D17 TCF7 TCIM TDRD9 TDRP TEDC1 TEKT2 TELO2 TENT4A TENT5C TFAP2E TFPI2 TGFBI TGM2 THADA THRA THSD4 TJP3 TMEM106B TMEM132D TMEM158 TMEM181 TMEM183A TMEM63B TMEM94 TNFRSF1B TNN TNNT3 TNPO3 TNRC18 TNS1 TOB2 TOLLIP TOMM7 TOR1A TOX3 TRAPPC9 TRIM17 TRIM24 TRPC1 TRPC4AP TRPV6 TSC22D1 TSC22D2 TSPAN2 TSPAN3 TSPYL6 TTC17 TTYH2 TUBGCP6 TXNDC2 UBR4 UQCC1 USP47 UTP4 VDR VEPH1 VIPR2 VPS13B VPS45 VRK1 WAPL WDFY4 WDR4 WDR7 WEE2 WFDC5 WIPI1 WWP2 XPNPEP3 YPEL4 YTHDF2 YWHAQ ZBTB35 ZFAT ZFHX3 ZFP41 ZFPM1 ZFYVE28 ZHX2 ZIC2 ZIK1 ZMYND15 ZNF114 ZNF138 ZNF18 ZNF251 ZNF254 ZNF26 ZNF317 ZNF32 ZNF324 ZNF365 ZNF397 ZNF560 ZNF618 ZNF638 ZNF667 ZNF724 ZNRD2 ZSCAN18 ZSWIM5
Column: ALZ-20-6722-s002.xlsx-Sup_T9-Unnamed_8

Genes (602): A4GALT AARS1 ABCA13 ACOX3 ADA2 ADAMTS17 ADAMTS7 ADAMTSL5 ADAP1 ADARB1 ADCY3 ADGRG1 AFDN AFF1 AGAP1 AGT AHI1 AHNAK2 AKAP4 AKAP6 AKR1D1 ALDOB ALOX15B AMMECR1 ANKMY1 ANKRD52 ANO1 AOAH AP2A2 APBB2 AQP9 ARHGAP12 ARID3C ARL4A ARV1 ASAH2B ASB15 ASIC2 ATM ATP11A ATP11B ATP6V0D1 ATP6V1A ATP6V1C2 ATXN1 AUTS2 AVL9 B3GLCT B3GNT4 B9D1 BANP BCAN BCAS3 BCAT1 BEAN1 BICC1 BNC2 BZW2 C11orf65 C1QTNF1 C2CD5 C4orf36 C9orf40 CA6 CACNA1B CACNA2D3 CADM1 CADPS CALN1 CANT1 CANX CAPS CARD10 CARD11 CARS2 CASKIN1 CCDC17 CCDC171 CCK CD44 CD86 CDC42BPB CDCA7 CDH3 CDH4 CEBPZ CEP170 CFAP92 CFL1 CHD6 CHEK2 CHLSN CHST11 CHST14 CHST15 CHST3 CIMAP1A CIMIP6 CKLF CLCF1 CLCN7 CLDN1 CLIP4 CLK1 CLK3 CLMB CLN8 CLUH CLYBL CMTR1 CNST CNTNAP1 COG5 COL16A1 COL25A1 COL6A1 COPB1 CPNE6 CPSF3 CRHR2 CRIM1 CRTC1 CRYGD CSNK1G3 CTBP1 CTBP2 CTDSPL CTNNA1 CTNND2 CTPS1 CTSH CTTNBP2 CXCL14 CXCR4 CYB5D1 CYB5R2 CYBC1 CYP26A1 CYP4F2 DAB1 DAB2IP DBNDD2 DBT DCDC1 DCLK2 DCP1A DDR1 DEDD DGAT1 DGKD DHX37 DLG2 DMPK DNAAF5 DNAH14 DNHD1 DOLPP1 DRICH1 DSCAML1 DUOX1 DYNC1H1 DYNC1I2 DYNC1LI2 EDA EDEM2 EEF1D EGR3 EHD4 EIF4EBP2 ELF2 ELMOD1 ELOVL5 ENOX1 EPB41L3 EPHX4 ERC2 ERGIC1 ETFBKMT F10 FABP1 FAM107B FAM120C FANK1 FAP FARSB FAT3 FBLIM1 FBLN1 FBXL7 FCGRT FCHSD2 FEZ1 FGF1 FGF14 FMNL2 FNDC3B FOCAD FOXC2 FOXN1 FRRS1 FSD1L FUCA2 FUT8 GABBR2 GABRP GAK GAL GAL3ST2 GALNT10 GCSAML GGA1 GGT1 GJA3 GJD4 GLB1 GLIS3 GNA14 GNB1 GNG7 GPM6A GPR15 GPRASP3 GPRC5B GPS2 GPSM2 GRIK4 GRXCR1 GSTO1 HACD3 HACE1 HDAC4 HDAC7 HDGF HDHD2 HEATR5B HERC2 HERC5 HLA-DRA HMGN1 HNRNPD HPCAL1 HS6ST1 HS6ST2 HTR6 IFI27L2 IFITM2 IFT38 IGHMBP2 IGSF21 IGSF3 IL1B ILDR1 INPP5B INS-IGF2 IP6K2 IQCC IQCE IQSEC1 ITGA11 ITGB5 ITLN1 ITPR1 JAKMIP3 JAM3 JPH3 KANTR KBTBD2 KCNAB1 KCNIP1 KCNJ2 KCNK3 KCNQ1 KCTD5 KIAA0825 KIDINS220 KIF16B KLHDC2 KMT2E KNL1 KREMEN1 KRT8 LARP1 LARP4 LAT2 LATS2 LCE2A LDB2 LDLRAP1 LONRF2 LPCAT3 LRMDA LRRC17 LRRC28 LRRC8A LRRFIP1 LYN LYST MAB21L1 MACROD1 MAD1L1 MAFK MALRD1 MAN1A2 MAN2B1 MAP2K5 MAPK8IP3 MAPKAP1 MAPT MCF2L MCF2L2 MCM9 MDFIC MECOM MED16 MEF2C MEGF9 MEIS3 MICALL2 MICOS10 MIDEAS MKRN1 MLF1 MPG MRC2 MSRA MTERF1 MTSS1 MUC20 MUC5B MUTYH MVB12B MYCN MYH9 MYO1C MYO5C MYOF MYT1L MZF1 NABP1 NANS NAPG NAV2 NAXD NBR1 NCKAP1 NCMAP NCOR2 NCS1 NDUFA10 NDUFC1 NELFE NFATC1 NFATC2 NKPD1 NOL4 NOS3 NRIP1 NSD1 NSMCE2 NTRK3 NUCKS1 NUDCD1 NXN OAS2 OCA2 OCIAD1 OCM2 OR10G2 OR12D3 OR5T2 OR6A2 OSBPL5 OTX1 PALS1 PARD3B PARP12 PARP4 PAX2 PAX3 PAX6 PCBP3 PCDH7 PCNX2 PCSK4 PDE11A PDE4DIP PDE6B PDE7B PDLIM5 PDZD2 PEX26 PFAS PFKFB3 PGM1 PHC3 PHF1 PHF2 PHF20 PIP4K2C PITPNC1 PKD1L1 PKNOX2 PLCL2 PLD3 PLD6 PLEKHG2 PLEKHM3 PLEKHO1 POLR1B POLR1H POLR3D PPL PPP1CC PPP1R18 PPP1R36 PPP2R3C PRDM16 PRDM6 PRIMA1 PRKCA PRKG1 PRRT3 PRTN3 PSMG4 PSTPIP2 PTCD2 PTGDR2 PTH1R PTPRN2 PTPRS PUDP PXDC1 RAB27A RABGEF1 RABGGTA RAD51B RAE1 RAP2B RASGEF1A RASSF5 RBBP8NL RBIS RBM25 RBM42 RBMS2 RD3L RENBP REXO1 RFC2 RFTN1 RGMA RGS4 RHOBTB2 RMND5B RNF213 RNF220 RNFT2 RORC RPH3AL RPL38 RPTOR RPUSD3 RSRC1 RSRC2 RTCB RUNX1 SALL4 SBF2 SCARA5 SCG3 SCGB1D1 SCN1B SCN8A SEPTIN4 SGCG SGK1 SH3RF3 SHANK2 SHBG SHROOM3 SKIC2 SKOR1 SKP2 SLC11A2 SLC12A5 SLC16A12 SLC16A9 SLC25A47 SLC35B4 SLC38A5 SLIRP SMTN SNX14 SNX2 SOAT2 SOD3 SORBS1 SORBS2 SORCS2 SPEM1 SPIDR SPPL2B SPSB4 SPTBN1 SRBD1 SRCIN1 SRL SRRM4 SRSF4 SSB ST14 ST8SIA4 STRA6 STRN3 STX1B SULT1A1 SYDE1 SYN3 TACC2 TBC1D1 TBC1D14 TBL3 TCEANC2 TDRD9 TENT4A TGFBI TGM2 THADA THRA THSD4 TJP3 TMEM132A TMEM132D TMEM143 TMEM158 TMEM181 TMEM183A TMEM204 TMEM94 TMTC2 TNPO3 TNRC18 TOMM7 TOR1A TPSG1 TRAPPC9 TRPC1 TRPC4AP TRPV6 TSPAN3 TTC39C TTLL1 TUBGCP6 TXNDC2 UBAP2 UPP1 UTP4 VANGL1 VDR VIPR2 VPS45 VWA3B WDFY4 WDR27 WEE2 WIPI1 WIPI2 WWP2 XK XKR4 XYLB YWHAQ ZBED8L ZBTB16 ZBTB22 ZDHHC14 ZFHX3 ZFP41 ZFPM1 ZFTA ZFYVE28 ZHX2 ZIC2 ZIK1 ZNF138 ZNF18 ZNF32 ZNF365 ZNF397 ZNF496 ZNF516 ZNF519 ZNF618 ZNF629 ZNF638 ZNF644 ZNF704 ZNF724 ZNF764 ZNF845 ZNRD2 ZSWIM5
Column: ALZ-20-6722-s002.xlsx-Sup_T10-Unnamed_8

Genes (614): AAK1 ABCB1 ABCG4 ABHD14B ABI3 ABR ACBD7 ACER3 ACKR5 ACOX3 ACOXL ACSS2 ADAMTS7 ADCK2 ADCY1 ADGRB2 ADORA2A ADSS1 AGAP1 AGAP3 AGBL4 AGMO AGPAT1 AIF1 AKAP10 AKAP8L AKR1D1 ALDH1A1 ALKBH7 ANKRD13C ANKRD36 ANKRD44 ANKRD6 ANO7 ANO8 AOC1 AP2B1 APBB1 APEX2 APOA4 APOC1 APOE ARAP2 ARFGEF3 ARHGAP12 ARHGAP22 ARHGDIB ARHGEF11 ARHGEF26 ARID2 ARNT2 ASPH ASRGL1 ASXL2 ATAD1 ATAD3C ATG10 ATOX1 ATP10A ATP11A ATP1A3 ATP9B ATRN AZGP1 BBS5 BCL6B BLK BRI3 BRSK2 BTBD3 BTBD8 C17orf58 CACNA1C CACNG8 CAMK2G CAMKK2 CAMTA1 CARNS1 CASD1 CAVIN2 CCDC6 CCDC88A CCDC88B CCDC88C CCDC92 CCN4 CCSER1 CCT3 CD24 CD300C CD46 CDC42BPA CDH18 CDH4 CEL CELF2 CFAP45 CGN CGNL1 CHFR CHIC2 CHN2 CHRNE CHST8 CIC CLCN7 CLHC1 CLN8 CLU CMA1 CMTM8 CNMD CNTN2 COL13A1 COL18A1 COL4A1 COL5A2 COMT COPS6 CORO7 CPM CPNE9 CRLF1 CRPPA CSNK2A1 CSRP1 CSTPP1 CT45A1 CTDSP1 CTIF CTSA CTSZ CXXC1 CXorf65 CYB5R1 CYP11A1 CZIB DAZAP1 DCAF15 DCPS DCTN2 DCTN3 DCUN1D4 DDX23 DDX47 DEFB123 DENND2C DERA DHX30 DIP2C DISP1 DISP3 DLC1 DLK1 DNAAF5 DNAH12 DNAH3 DNAJC12 DNAJC9 DNHD1 DOK3 DPF3 DPP9 DTD1 DTHD1 DTNBP1 DTWD1 DUS4L DYNLT2B EAPP EBF4 EBP EDNRA EEF2 EEPD1 EGFLAM EIF3A EIF3B ELAPOR2 ELMO3 EMCN EMID1 ENPP6 EOLA1 EPB41L1 EPHB1 EPN2 EPS8L3 ERBB4 ERCC2 ERICH1 ERMAP ERVV-1 ESPN ESRP2 EVPL FAM133A FAM13A FAM194C FCRL5 FCRLA FEZF1 FGD4 FITM2 FKBP4 FOXA2 FOXG1 FOXP1 FRMD4B FURIN GABRG3 GALK2 GALNT14 GALNT9 GCK GCNT1 GFRA2 GHR GNAI2 GOLGA3 GPM6A GPR156 GPR17 GPR6 GPR62 GRAMD2A GRIK4 GRK5 GRM2 GRM7 GSAP GSDME GTF3C6 GXYLT1 HABP4 HBE1 HDAC9 HEATR9 HECW1 HECW2 HERC1 HLA-B HLA-DMA HMG20B HMGN3 HNRNPUL1 HOMER3 HOXB2 HRC HSD17B6 IFI27L2 IL1R2 ILRUN IMPG1 INPP4B INPP5A INPP5J INTU IQCE IQSEC2 ITGA2B JADE2 JADE3 JARID2 JPH3 KAT8 KAZN KBTBD11 KBTBD6 KCND1 KCND3 KCNK9 KCP KCTD1 KIAA0040 KIAA2012 KIF26B KIF5C KLB KLF7 KLF9 KLHDC7A KMT2C KRT36 KRT78 KRTAP10-2 KSR1 LAMB2 LARGE1 LDB3 LFNG LGR5 LHFPL2 LHX5 LIMCH1 LIMK1 LIMS2 LONP2 LPIN1 LRMDA LRP12 LRP4 LRRC8A LTB4R LTBP1 LYLDT1 M1AP MAGEL2 MAML3 MAMLD1 MANSC1 MAP7D1 MARK2 MBTPS2 MCM4 MECP2 MED26 MED4 MGA MIA MICA MICAL3 MIIP MINK1 MKLN1 MLF2 MMRN1 MOG MOV10 MRPS31 MRTFA MTHFD1L MTHFD2L MTUS1 MUC2 MUSK MX2 MYH15 MYH7 MYO10 MYO18A MYO1E NBEA NCK2 NCLN NCOR2 NDUFA7 NECAB2 NEK1 NEMP1 NFATC2 NFATC3 NHS NKX3-1 NLK NLRC5 NOL11 NOS1AP NOSTRIN NOVA2 NPHP4 NR1I3 NR4A2 NRP1 NRXN1 NSD2 NSG1 NUBP1 OCIAD2 ONECUT1 OR2B11 OR51B5 OR6T1 OSR2 OTUB2 OTX1 PAK6 PAPPA2 PAQR7 PBX1 PCDHB15 PCDHB4 PCSK9 PDCD11 PDE3A PDE4D PDGFB PDGFRL PDHA2 PDZRN3 PDZRN4 PEF1 PELI3 PERM1 PGAP2 PGAP3 PHC3 PHLDB1 PI4K2B PIEZO1 PIK3R2 PIP5K1C PKIG PLCB1 PLD5 PLEKHA6 PLEKHG5 PLPP2 PLPP3 PNMA2 POLE2 POLK POLR3A PPFIA3 PPP1CA PPP6R3 PRCC PRDM16 PRKCA PROX1 PRPF6 PRR14 PRR5 PTP4A1 PTPRJ PTPRN2 PUF60 PXN QSER1 RAB10 RAD51B RAI14 RASA3 RASGRP4 RB1 RBM47 RBP4 RC3H2 REPS2 RERE RFTN1 RGMA RHBG RHOV RIC3 RLBP1 RNASET2 RNF19A RNF32 RNLS ROBO2 ROBO4 RP2 RPH3AL RPL37A RPP14 RPS19BP1 RPS6KA1 RPS6KA2 RSBN1L RSL24D1 RTP5 RTTN RUNX1T1 RYBP SACK1B SAXO6 SBNO2 SCRN1 SDCCAG8 SDK1 SEMA3E SEMA4B SEPHS2 SETD7 SGK2 SH3BP4 SH3BP5 SHANK3 SHMT2 SIX4 SLC13A3 SLC22A15 SLC23A1 SLC23A3 SLC25A37 SLC25A39 SLC28A1 SLC2A10 SLC35D4 SLC37A4 SLC38A11 SLC39A8 SLC3A1 SLC61A1 SLC6A9 SLC8A2 SLMAP SMARCA2 SMYD3 SNAP91 SNX30 SOCS1 SOCS2 SOD1 SORBS1 SORD SOX3 SOX8 SPAG4 SPOCK1 SRRM3 SRRM4 SRSF10 SSBP3 ST3GAL2 ST3GAL3 STARD13 STAU2 STK10 STON2 STXBP1 STXBP5 SULT1A2 SV2B SYNE1 SYNPO2 SYT9 TAFA3 TBC1D8 TBK1 TBX10 TEFM TFAP2A TGM1 THAP4 THRA TIAM2 TMED10 TMEM175 TMEM67 TMIE TMPRSS6 TNFSF11 TNIP2 TNNI1 TNRC18 TNXB TOX TP53RK TRAF1 TRAPPC9 TRARG1 TRIM4 TRIM40 TRIM68 TRPM6 TRPV1 TSC2 TSPAN7 TSPO TSSC4 TSSK6 TTYH2 TUBGCP2 TUBGCP4 TUBGCP6 TXLNA TXN UBALD1 UBR1 UBXN10 UNC5B UNC79 UQCC1 UQCC4 URGCP USP7 UST UTP25 VANGL1 VASH1 VCAN VCX3B VGLL4 VOPP1 VWA3B VXN WBP11 WDFY2 WDFY4 WDR97 WFDC3 WSCD2 WWC1 WWOX XRN1 YTHDF1 ZFAT ZFHX3 ZFPM2 ZFYVE28 ZMAT5 ZNF23 ZNF331 ZNF469 ZNF548 ZNF629 ZNF677 ZNF710 ZNF821 ZNF891 ZSCAN20 ZSCAN31
Column: ALZ-20-6722-s002.xlsx-Sup_T11-Unnamed_8

Genes (625): AARD ABHD14B ABLIM1 ABR ACBD7 ACER3 ACHE ACOXL ACSL1 ADAMTS7 ADARB2 ADCK2 ADCY1 ADHFE1 ADORA2A AGAP1 AGPAT1 AIF1 AKAP1 AKAP10 AKAP13 AKAP8L AKR1D1 ALYREF AMBRA1 ANKK1 ANKLE2 ANO8 ANXA4 AOC1 APOC1 APOE APRT ARHGAP18 ARHGAP22 ARHGEF11 ARID4B ARMC6 ASPH ASRGL1 ASS1 ATAD3C ATOH8 ATOX1 ATP11B ATP13A2 ATP1A3 ATP2C2 ATP5MJ ATRN AUTS2 AVL9 AZGP1 B3GALT4 B4GALNT3 BAZ2A BBS5 BCL6 BEST1 BLK BLNK BNIP1 BORCS7 BRI3 BRSK2 BTBD8 BTBD9 C4orf17 CACNA1C CACNG8 CALR CAMKK2 CAMTA1 CAPN15 CAPN2 CASD1 CBFB CCDC122 CCDC88A CCDC88C CCN4 CCNB2 CCNY CCNYL1 CCSER1 CCT2 CDH13 CDH18 CDH23 CDK15 CDKAL1 CEL CELF2 CELF4 CELF6 CEP112 CEP164 CEP295NL CFAP45 CGNL1 CHCHD4 CHN2 CIAO2B CIMAP1C CLIC5 CLN8 CMIP CMTM8 CNEP1R1 CNGA1 CNMD CNOT8 COL18A1 COL4A1 COL5A2 COMT COPS6 CORO7 COX11 CPPED1 CRTAC1 CRYBA1 CRYGD CSNK1G2 CSRP1 CSRP2 CSTF2 CSTPP1 CTBP2 CTDSP1 CTF1 CTIF CTPS1 CTSZ CYB5R1 CYP11A1 CYP2U1 CZIB DAZAP1 DCTPP1 DEFB105A DENND2C DEPDC7 DERA DHRS12 DIP2A DISP1 DLC1 DNAAF5 DNAH12 DNAJC12 DNAJC9 DNHD1 DOCK11 DOK3 DPM3 DR1 DRAM2 DSCAML1 DTNBP1 DTX2 ECE1 EDNRA EEF2 EFNA3 EGR2 EGR4 EHMT2 EIF3A EIF3B ELAPOR2 ELMO3 ENPP6 ENTREP2 EPN2 EPS8L3 ERICH1 ERMAP EVI2A EVI5 FAM133A FAM13A FAM53A FBRSL1 FBXL18 FCRL4 FCRLA FDXACB1 FES FGD4 FKBP4 FLOT1 FNIP1 FOXA2 FOXL2NB FOXO3 FOXP1 FURIN FYN GABBR1 GABRA4 GABRD GALK2 GALNT9 GCNT1 GFRA2 GGA2 GGT1 GHR GIPC2 GPR160 GPR161 GPR17 GPR21 GREB1 GRHL2 GRIK4 GRK5 GRM4 GTF2H5 GZMH H2AC17 HAND2 HAUS3 HINT1 HLA-DOA HM13 HMGN3 HORMAD2 HRC HRK IFI27L2 IGIP IL1R2 ILRUN INPP5A INPP5B INPP5J INTU IQCJ IQSEC2 ISG15 ISYNA1 ITGA2 ITM2A ITPRID1 JADE2 JADE3 JAZF1 JUP KAT6B KAT8 KATNIP KAZN KCNA2 KCND1 KCNK9 KCP KCTD1 KDM6B KIAA0040 KIAA1328 KIAA2012 KIF26A KIF5C KLB KLF9 KLHDC7A KMT2C KPNA3 KSR1 L3MBTL4 LASP1 LDB1 LDHAL6B LDLRAD4 LEPR LGR5 LHX5 LIMCH1 LIMK1 LIN54 LINGO1 LNX1 LPCAT1 LPIN1 LRATD1 LRPAP1 LRPPRC LRRC1 LRRC32 LRRC56 LTBP1 LYLDT1 MAD1L1 MAML3 MAN1C1 MAP3K6 MAP7D1 MAPK1IP1L MARF1 MARK2 MARVELD1 MAST3 MBTPS2 MECOM MECP2 MED4 MEIKIN MEX3A MGMT MGRN1 MIA MICA MICAL3 MKLN1 MLF2 MLLT3 MOAP1 MOG MPPE1 MSI2 MSR1 MST1R MTF2 MTFR1 MTHFD1L MTMR3 MX2 MYBBP1A MYO10 MYO18A MYOM2 NAP1L4 NBEA NCOR2 NDUFA7 NDUFS7 NECAB2 NEIL1 NEK7 NEMP1 NFATC2 NFIA NLK NME8 NOL11 NOS1AP NOSTRIN NPHP4 NR0B2 NRXN3 NSD2 NSG1 NTN1 NUBP1 NUDT17 NUDT22 NXN NXPE1 NXPH1 OLIG1 OOSP1 OR51L1 OTX1 OXGR1 PAQR7 PBX1 PC PCDH10 PCDH7 PCIF1 PDCD11 PDE3A PDE4A PDE4D PDE9A PDK3 PEMT PEX11A PFKFB3 PGAP2 PHC3 PIGY PIM1 PIP5K1C PIP5KL1 PIWIL3 PKIB PKIG PKMYT1 PLCB1 PLD3 PLEKHA7 PLEKHB1 PLEKHG5 PLXNC1 PMEPA1 PNRC2 POC1B POLM POLR1E PPP4R3B PPP6R2 PRDM16 PRKAR2B PRKCB PRKCZ PRMT7 PRPF6 PRR5 PRR7 PRUNE2 PSMD13 PTPN18 PXN PYCARD PYDC1 PYM1 QSER1 RAB10 RAB11FIP4 RAB15 RAB17 RAB30 RAB3B RACGAP1 RAD21L1 RAD51B RAD9A RAI14 RALGDS RANBP6 RASA3 RASGRP4 RASSF10 RASSF7 RBP4 REC114 RELT RERE RFX2 RGMA RGS20 RGS4 RHBG RHOH RHOV RIBC1 RNASET2 RNF126 RNF19A RNF213 RNH1 ROBO2 ROBO4 ROR1 RPL37A RPS19BP1 RPS6KA1 RPS6KA2 RRM2 RSBN1L RSRC1 RTN4IP1 RTP5 RTTN RUNX1T1 SACK1B SART3 SBNO2 SCN5A SCNN1G SCPEP1 SDCBP2 SDSL SEC14L1 SEC31A SEMA6A SEPHS1 SEPHS2 SERP1 SETD7 SF3B2 SGK2 SH3BP5 SHROOM3 SIX4 SKAP2 SLC17A2 SLC17A7 SLC20A2 SLC23A3 SLC38A1 SLC38A12 SLC39A8 SLC4A5 SLC6A9 SLC75A1 SLITRK6 SLMAP SMARCA2 SMARCC1 SMG6 SMPD4 SMYD3 SNAP91 SNX29 SOCS1 SOCS2 SOD1 SORBS1 SORCS1 SORL1 SOS2 SOX5 SOX8 SPAG11B SPATA13 SPIDR SPTBN2 SQSTM1 SRCIN1 SRPRB SRSF10 SSBP3 ST3GAL2 STAP2 STARD5 STAU2 STK10 STX19 STX8 STXBP5 SUPV3L1 SYNE4 TANC2 TBC1D22A TBK1 TERT TESK2 TG THAP4 THRA TKFC TMEM102 TMIE TMOD3 TMTC2 TNFAIP2 TNFRSF10B TNFSF11 TNFSF12 TNNI3K TNRC18 TNS3 TNXB TOX2 TPT1 TRADD TRAF3 TRAPPC3L TRAPPC9 TRIM4 TRIM62 TRIM63 TRIM68 TRPM3 TRPM4 TRPV1 TSC2 TSHR TSPAN7 TSPO TSSC4 TTC34 TTC39B TTC7B TUT7 TXN UBALD2 UBAP2 UBE2M UBR1 UBXN10 UNC5B UNC79 UNK URGCP USP18 USP32 USP40 USP43 VANGL2 VASH1 VAT1 VCX3B VXN WDFY2 WDR20 WDR5B WNT7B WSCD2 XKR6 XPA XYLT1 YIPF2 ZBTB1 ZDHHC22 ZFAT ZFYVE28 ZMAT5 ZMIZ1 ZNF121 ZNF33A ZNF384 ZNF415 ZNF469 ZNF548 ZNF677 ZNF710 ZNF717 ZNF821 ZNF84 ZSCAN31
Column: ALZ-20-6722-s002.xlsx-Sup_T12-Unnamed_8

Genes (635): ABCB8 ABCC2 ABCC3 ABLIM1 ABR ACBD7 ACOXL ACSL1 ACTN1 ACYP2 ADAMTS7 ADARB2 ADCK1 ADCY1 ADSS1 AGAP1 AHCYL2 AK7 AKAP10 AKAP11 AKAP19 AKAP8L AKNAD1 AKT2 ALKBH7 ALMS1 ALYREF AMBRA1 ANKRD6 ANO7 ANO8 AOC1 AP2B1 APCDD1 AQP8 ARHGAP1 ARHGAP22 ARHGAP24 ARHGAP25 ARHGAP26 ARHGEF11 ARHGEF25 ARID4B ARRB1 ASIC2 ASPH ASPHD2 ATG7 ATP11B ATP1A3 ATP2C2 ATP6V1B2 ATXN1 AUTS2 B3GALT4 BCL11B BCL6B BEST1 BLK BLNK BMF BMPER BORCS5 BORCS7 BRSK2 BST2 BTBD1 BTBD8 BTBD9 C18orf63 C21orf91 C2CD4C C6orf136 C7orf33 CACNA1C CALB1 CALCA CALCB CAMKK2 CAMSAP1 CAMTA1 CAPN2 CARNS1 CASD1 CASZ1 CCDC122 CCDC175 CCDC6 CCDC88A CCL20 CCND3 CCNYL1 CCSER1 CD3G CDK15 CDKAL1 CDKL5 CEL CELF4 CEP295NL CHAF1B CHCHD4 CHD9 CHN1 CHN2 CHST6 CLU CMIP CMTM8 CNGB1 CNMD CNST CNTNAP2 COL4A1 COL5A2 COMMD1 COMMD3-BMI1 COMT COPS6 CORO7-PAM16 COX10 CPPED1 CPXM2 CRLF3 CSF1R CSNK1G2 CSRP1 CSTF2 CTBP2 CTDSP1 CTNS CUBN CUX1 CWF19L1 CYLD CYP11A1 CYP4F8 CZIB DCBLD1 DCPS DENND2B DEPDC7 DERA DHDDS DHX30 DLC1 DNAH12 DNAJC9 DSCAML1 DST DTHD1 DUS4L DVL2 E2F5 EBF1 ECE1 ECHDC2 EEIG1 EGFLAM EGR2 EGR4 EHMT2 EIF3A EIF3B EIPR1 ELMO3 ELN ELOVL5 EMCN EMID1 ENOX1 EPB41 EPHX1 EPN2 EPS8L3 ERBIN ERCC2 ERI3 ERICH1 ERICH6B ERMAP ERRFI1 ESRP2 ESRRB EVC2 EVI2A FAM13A FAM149B1 FAM227A FAM47E FCRL4 FDXACB1 FES FGD4 FLOT1 FNDC3B FOXA2 FOXK2 FOXN2 FOXP1 FRMD1 FSHR FUT6 GABBR1 GABRD GAK GALNT9 GFRA2 GIMAP1-GIMAP5 GIPC2 GIT2 GLRA1 GNAO1 GNAQ GNG7 GP5 GPA33 GPATCH2 GPC6 GPR160 GPR17 GREB1 GRIN2A GRK5 GRK7 GRM7 GSK3B GXYLT1 HAND2 HAUS3 HCCS HDLBP HEATR9 HINT1 HIPK2 HK1 HLA-DOA HOXA2 HOXB2 HSPA1L HTR2C IFIH1 IFIT1 IGF1R IGIP IGLON5 ILRUN INO80 INPP5A INPP5B INPP5J INTU IQGAP2 IQSEC2 ISG15 ISYNA1 ITPK1 JADE2 JARID2 JUP KAT6A KAT6B KAT8 KATNIP KAZN KBTBD12 KCND3 KCNJ4 KCNQ3 KCNS3 KCTD1 KCTD6 KIAA0040 KIAA0753 KIAA2012 KIF13A KIF16B KIF1B KIF26B KIF3B KLB KLF7 KLF9 KLHL14 KMT2C KRTAP24-1 L3HYPDH LAMC2 LCP2 LDLRAD4 LGR5 LHX5 LIMCH1 LIMS2 LINGO1 LONP2 LRATD1 LRPAP1 LRRC1 LRRC2 LTB4R LTBP1 LYLDT1 MAF MAML3 MAN1C1 MAP2K7 MAP3K1 MAP3K13 MAP3K5 MAPK13 MARF1 MARK2 MAST3 MCF2L MED4 MEIS1 MET MIA MICAL3 MKLN1 MLLT3 MMEL1 MMP7 MOAP1 MPPE1 MPPED2 MRM1 MSANTD3 MTHFD1L MTHFD2L MTMR3 MUC17 MX2 MYBBP1A MYO5B MYOM2 NAPA NAPEPLD NCLN NDUFA7 NDUFC1 NEDD4 NEK6 NEK7 NEMP1 NFATC1 NFATC2 NFATC3 NIPA1 NLK NLRC5 NOL3 NOL4 NOS1AP NOSTRIN NOTCH1 NOTCH4 NPHP4 NPRL3 NPTX2 NR0B2 NSD3 NTHL1 NTM NUDCD1 NUDT22 NXPE1 OAT OCIAD2 ODF1 OLIG1 OPCML OR51L1 OSBPL9 OTX1 OVGP1 P3H2 PAIP2 PALM2AKAP2 PAM PARP11 PBX1 PCDH10 PCDH7 PCIF1 PDCD11 PDE1B PDE3A PDE4A PDE4B PDE4D PDE6D PDE9A PEF1 PEMT PFDN4 PFKFB3 PGAP2 PGLYRP2 PHC3 PHF21B PHF7 PIERCE2 PIP5K1C PIP5KL1 PKIG PLA2G15 PLA2G4D PLAGL1 PLCB1 PLCB2 PLEKHA1 PLEKHA7 PLEKHG1 PLEKHG5 PLEKHH2 PLXNA4 PMEPA1 PNRC2 POLN POMT2 PPEF2 PPFIBP2 PPM1B PPP4R3B PRAG1 PRDM16 PRDM2 PRIM2 PRKAR2B PRKCB PRMT7 PROSER3 PRPF40B PRR5 PRR7 PSMD13 PSME4 PTGER4 PTPN1 PTPRN2 PVALB QTMAN RAB10 RAD21L1 RALGDS RALGPS1 RASGRP4 RASSF8 RBMX2 RBP4 RD3L RERE RET RGL2 RGS20 RHBDF1 RHOH RIC3 RIPPLY3 RNASET2 RNF123 RNF170 RNF19A RNF213 RNF26 RNF32 ROBO2 ROBO4 ROR1 RPH3AL RPL37A RPP14 RPS19BP1 RPS6KA2 RSBN1L RTP1 S100B SACK1B SAGE1 SART3 SCAMP2 SCARA5 SCFD2 SCNN1G SCRN1 SDCCAG8 SDK1 SEMA3E SEMA6A SEPHS2 SERPINE2 SETD4 SGF29 SGK2 SGPP1 SHANK3 SHISA9 SHISAL1 SKAP2 SLC12A8 SLC16A1 SLC20A2 SLC23A3 SLC25A29 SLC29A4 SLC2A10 SLC3A1 SLC5A2 SLC68A1 SLC6A12 SLC6A9 SLC7A10 SLMAP SMARCA2 SMYD3 SMYD4 SNX20 SNX29 SNX30 SOCS2 SOS2 SOX5 SPATA13 SPMIP4 SPTB SQSTM1 SREBF2 SRSF5 SSBP3 ST3GAL4 STARD5 STAT1 STAU2 STK10 STX19 STXBP1 STXBP5 SYNE3 SYNE4 SYP TARS3 TAS1R1 TBC1D22A TCF3 TEAD1 TESC TFRC TGDS THAP4 TIA1 TIAM2 TINAGL1 TKFC TLE3 TMED10 TMEM181 TMEM184B TMEM237 TMEM65 TMOD3 TMPRSS6 TMTC1 TNC TNFAIP2 TNFRSF10B TNFSF11 TNFSF12 TNRC18 TNXB TRAF3 TRAM2 TRAPPC9 TRERF1 TRIM29 TRIM40 TRPM3 TRPV5 TSHR TSPAN7 TSPO TTC39B TTC7B TXN TYSND1 UBAP2 UBE2E3 UBE2V1 UFM1 UNC5B URGCP URI1 USP15 USP18 USP32 UTS2 VANGL1 VAT1 VAT1L VCAN VIL1 VPS54 VTI1A VWA3B WBP11 WDFY2 WDR5B WDR7 WDR90 WNT16 WNT8B WSCD2 XAB2 ZAR1 ZBTB17 ZC3H18 ZFHX3 ZFP41 ZFYVE28 ZMAT5 ZMYM4 ZNF202 ZNF292 ZNF438 ZNF469 ZNF497 ZNF575 ZNF608 ZNF677 ZNF689 ZNF710 ZNF821 ZNF891 ZSCAN20
Column: ALZ-20-6722-s002.xlsx-Sup_T13-Unnamed_8

Paper: PMC11485320 (part 2 of 3)
